Paper: PMC8418229
Gene lists read by software from the paper's tables and supplementary files (Rummagene). Names were converted to human gene symbols, whatever the organism studied; row order is not kept.

Column: Table_3.DOCX-0-symbols
Caption: When compared with the CAD group, 230 different exosomal mRNAs (**Supplementary Table 3**)  Click here for additional data file
Genes (205): ABHD14B, ABRACL, ACRBP, ACSL1, ACTR8, AKR1B1, ALKBH8, ALPL, APBA3, AQP9, ARL6IP5, ARLN, ARPC1A, ATF7IP2, ATL2, B3GNT4, BCAR3, BEX4, BST1, CAPN10, CAPN12, CBY1, CCDC141, CCDC80, CD22, CD72, CENATAC, CIB2, CLMB, CMTR1, COA6, COL6A2, COMMD6, CPNE1, CREB5, CRP, CSTA, DBP, DCAF4, DDX19A, DGUOK, DNAJC16, DNAJC30, DNAL4, DRAM1, DSE, DTX1, DUSP1, EEF1A2, EFEMP1, ELL2, ELP6, EMC2, ERAP2, ERI1, FCGR2A, FCMR, FGG, FN1, GCA, GFI1, GFM2, GHDC, GLMP, GOT1, GPR132, HACD4, HBA1, HSD17B11, IDE, IFT43, IFT56, IL1RN, INPP5B, IRAK3, JAKMIP1, KCNJ15, KIF26A, KLHDC4, KLHL2, LAMB2, LAMTOR3, LIN7C, LRRK2, LRWD1, LSM6, LTA, LYSMD3, MAN2B2, MAP3K14, MAP3K6, MBIP, MEGF9, MEIS2, METTL23, MFAP3L, MINDY1, MME, MMP9, MNDA, MRGBP, MRPS15, MRPS18C, MRPS26, MXD1, MZT1, MZT2A, NAMPT, NBPF12, NEIL2, NEMP1, NLRC4, NUDCD2, NUDT17, ORM1, PADI4, PAK1IP1, PAX5, PDCD6, PDK3, PGM3, PHKG2, PHOSPHO1, PHPT1, PKIG, PLPP1, PNPT1, POLE, PPP1R3B, PPP2R5A, PRICKLE2, PROCA1, PROK2, PSMG1, PTRH1, PTX3, PVR, PYGL, RAD17, RBPMS2, RNF24, RPS26, S100A11, S100A12, S100A8, S100A9, SAA1, SAP30BP, SCAMP3, SDCBP, SERPING1, SFRP2, SIGLEC9, SIRPA, SLC12A9, SLC25A32, SLC61A1, SLFN13, SNRPE, SOCS3, SOD2, SPSB2, SRCAP, SRPX, SS18L2, TASP1, TBC1D17, TCL1A, TCN2, TCTN1, TEC, TFG, TGDS, THAP3, THBS2, TLR4, TMEM134, TMEM138, TMEM165, TMEM170B, TMEM53, TNFRSF13C, TREML2, TRPC1, TSKU, TSPAN13, TSPAN4, TTR, UBE2D1, UTS2, VMP1, WDR83, WDR91, XRCC4, ZBTB39, ZBTB5, ZDHHC18, ZGPAT, ZKSCAN3, ZNF185, ZNF343, ZNF765, ZNF787, ZNF8, ZNF93

Column: fcvm-08-712061.nxml--Unnamed_1
Caption: The top 15 up and top 15 down regulated exosomal mRNAs are shown in **Table 2**  The top 15 upregulated and top 15 downregulated exosomal mRNAs in AMI group compared with the control groupSTEAP4ALPLPKD1P6KRT23ANKEF1MMP25MITFDDX3YPADI4TTC26MMP9ANKRD1DPY19L3CEP19S100A12MIR205HGEEF1A1P16NBPF9RPL5P9FAM239ASULF1RRP7BPALOX15KCTD13DIP2CMOGSP2RY10GALEXRCC3CIB2
Genes (24): ALOX15, ALPL, ANKEF1, ANKRD1, CEP19, CIB2, DDX3Y, DIP2C, DPY19L3, GALE, IFT56, KCTD13, KRT23, MITF, MMP25, MMP9, MOGS, NBPF9, P2RY10, PADI4, S100A12, STEAP4, SULF1, XRCC3

Column: Table_1.DOCX-0-symbols
Caption: the control group, 296 different exosomal mRNAs, consisting of 254 up- and 42 down-regulated (**Supplementary Table 1**)  Click here for additional data file
Genes (258): ACAD8, ACOX3, ACRBP, ACSL1, ADAMTS5, ADH1B, ALDOB, ALOX15, ALPK1, ALPL, AMIGO1, ANKEF1, ANKRD1, ANO6, APOA2, B3GALT4, BMP6, BORCS7, C3orf70, CC2D1B, CCDC136, CCDC32, CCDC71, CCDC85C, CCNL2, CD14, CD163L1, CDA, CDH11, CDKL1, CENPK, CEP19, CIB2, CIITA, CLCC1, CLN3, CMYA5, CNNM2, COA6, CRACDL, CRISPLD2, CRP, CRYZ, CSF2RB, CSNK2A3, CSRP2, CXCL5, CXCR2, DAPK2, DBF4B, DCHS1, DDX3Y, DEFA3, DHRS11, DIP2C, DNAH17, DNHD1, DOLPP1, DPY19L3, DRC4, DUS2, DZIP3, EDEM1, EHHADH, ELANE, ELL2, EML3, FADS3, FBLIM1, FCAR, FGA, FGB, FGG, FLRT2, FPR1, FRAT2, G0S2, GALE, GATM, GLT1D1, GMNN, GSKIP, GYPE, HOXB13, HP, IFT56, IGFBP2, IGFBP7, IGFN1, IKZF4, IL1R2, IL6ST, ITGA2B, KCNN4, KCTD1, KCTD13, KIF20A, KRT23, LMO7, LMTK1, LRRC8C, LTB4R, LYPD5, MAPK11, MARVELD2, MAST2, MCC, MGAT4B, MIGA2, MINDY1, MITF, MMP25, MMP9, MMRN1, MNDA, MOGS, MPC1, MPO, MRM1, MRPL14, MT-ND1, MT-ND2, MUC4, MVB12B, MXD1, MYO7A, MYO7B, MZT1, NAMPT, NANP, NBPF9, NDE1, NDUFA8, NDUFAF7, NECTIN1, NEDD4L, NEMP1, NHSL3, NLRP12, NOL3, NOMO3, NQO1, NRXN2, NUF2, NUP58, OGFRL1, ORC1, P2RY10, P4HA2, PADI2, PADI4, PAX5, PCSK6, PCYT1B, PDE5A, PEX16, PGLYRP1, PGR, PLBD1, PLEKHH3, PLK4, POMZP3, PPFIA3, PPP1R3B, PRR11, PTAFR, PTPRH, PYCR1, PYGL, RAB3C, RAD52, RAD54L, RFT1, RGS2, RIMKLA, RMI1, RNASET2, RPGRIP1L, RTN2, RTP4, RUSC2, S100A12, S100A8, S100A9, SAMD14, SCCPDH, SDCBP, SEC22B, SEC22C, SESN2, SEZ6L, SH3RF3, SIGMAR1, SLAMF8, SLC10A3, SLC22A16, SMIM13, SNX16, SOD2, SPC25, SPX, SS18L2, STEAP4, STEEP1, SULF1, TAF5, TBC1D8B, TCN2, TEAD4, TF, TG, TGDS, TGM3, THAP3, THOC3, TLR5, TM7SF3, TMEM106C, TMEM223, TMEM234, TMEM40, TMIGD3, TMLHE, TNFRSF10C, TNFSF14, TNNT2, TOM1L1, TONSL, TOX2, TREM1, TST, TTC23, TXNL4B, UBE2F, UROS, USP9Y, UTY, VCL, VEGFA, VNN1, VSIG10L, VWA5A, WASF3, WDR47, WDR76, XRCC3, XRCC4, ZFTA, ZMYM3, ZNF175, ZNF225, ZNF281, ZNF471, ZNF540, ZNF69, ZNF696, ZNF749, ZNF782

Column: Table_5.DOCX-0-symbols
Caption: 4 down-regulated that overlapped between the AMI and control groups and AMI and CAD (**Supplementary Table 5**)  Click here for additional data file
Genes (30): ACRBP, ACSL1, ALPL, CIB2, COA6, CRP, ELL2, FGG, IFT56, MINDY1, MMP9, MNDA, MXD1, MZT1, NAMPT, NEMP1, PADI4, PAX5, PPP1R3B, PYGL, S100A12, S100A8, S100A9, SDCBP, SOD2, SS18L2, TCN2, TGDS, THAP3, XRCC4

Column: Table_7.DOCX-0-Gene_Names
Caption: dendrogram (Figure 5B). For module-trait analyses, only the light-yellow module containing 175 exosomal mRNAs (**Supplementary Table 7**)  Click here for additional data file
Genes (59): ABL2, ACKR1, ACSL1, ACSM3, ADAP2, AGO2, AKIRIN1, ALKBH8, ALPL, ANKLE1, ANXA5, AQP9, ARAP3, ARHGAP6, ARRB2, ASPSCR1, ATG3, ATP13A3, ATP8B3, BASP1, BTN3A3, CA2, CCDC68, CDC42EP4, CDR2L, CEP85, CETN3, CPQ, CREB3, CRLS1, CTDSP2, CTTNBP2NL, CXCR2, DBF4B, NDST1, NDUFAF7, NHSL2, NQO2, NSMCE1, OGFRL1, PACSIN2, PADI2, PAIP2, PANX2, PDZD8, PELI1, PFKFB3, PGD, PHC2, PIGS, PNPLA2, PNPLA6, POR, PPP1R18, PPP1R3B, PROK2, PYGL, RAB3C, RAB3D

Column: Table_7.DOCX-0-Gene_Names_1
Caption: dendrogram (Figure 5B). For module-trait analyses, only the light-yellow module containing 175 exosomal mRNAs (**Supplementary Table 7**)  Click here for additional data file
Genes (58): DNAJB1, DNAJC5, DOK3, DSTYK, ELL2, EMC9, EPAS1, ESAM, ETF1, ETS2, FCAR, FCGR2A, FKBP4, FKBP5, FMNL2, FOSL2, FOXM1, FRAT2, FRMD4B, GAB1, GAS7, GBA2, GCA, GFOD1, GNAQ, GPER1, GRB2, H3-3B, HAND2, HECW2, INKA2, NIBAN1, PABIR1, S100A8, S100A9, SBNO2, SDCBP, SGTA, SH3PXD2A, SLC25A1, SLC48A1, SMIM1, SNX16, SOCS1, SOD2, SPI1, SREBF1, SREK1IP1, STK24, STX3, SULT1B1, SUPT7L, SVIL, TBC1D1, TEAD2, TFG, TJP2, TMEM131

Column: Table_7.DOCX-0-Gene_Names_2
Caption: dendrogram (Figure 5B). For module-trait analyses, only the light-yellow module containing 175 exosomal mRNAs (**Supplementary Table 7**)  Click here for additional data file
Genes (57): HP, HSD17B11, HSPD1, IFITM2, IFRD1, IGFBP2, IRAK3, IRF2BPL, JMJD6, KATNB1, KCTD20, KIF11, KIF13A, KIF1B, LARP7, LDB2, LITAF, LMO7, LSG1, LYN, MAP3K3, MAPK11, METTL9, MITF, MLKL, MMP25, MNDA, MORF4L1, MSL1, MSRB1, MXD1, MYNN, NAMPT, NCF2, RAB7A, RALB, RC3H1, RELB, RGS2, RHOG, RIT1, RNF24, RPGRIP1L, S100A12, TNFRSF10C, TRIP13, TULP3, UBR3, UIMC1, USP40, VCAN, WASF3, WDFY3, YLPM1, ZFAND4, ZNF467, ZNF608
